Gene lists read by software from the paper's tables and supplementary files (Rummagene). Names were converted to human gene symbols, whatever the organism studied; row order is not kept.

Genes (11): DHRS3, IL10, GAPDH, IL6, TRIM8, MRC1, TBP, ARHGAP18, PRSS23, EMP1, MYOF
Column: 41419_2025_7421_MOESM1_ESM.docx-0-Target

Paper: PMC11814372
